Gene lists read by software from the paper's tables and supplementary files (Rummagene). Names were converted to human gene symbols, whatever the organism studied; row order is not kept.

Genes (22): AFG3L2, ATN1, ATXN1, ATXN10, ATXN7, CACNA1A, DAB1, EEF2, ELOVL4, FGF14, KCNC3, NOP56, PDYN, PNPT1, PPP2R2B, PRKCG, SPTBN2, TBP, TGM6, TMEM240, TTBK2, TWNK
Column: v1.xml-Table-Ataxia

Genes (23): AFG3L2, ATN1, ATXN1, ATXN10, ATXN2, ATXN3, ATXN7, BEAN1, CACNA1A, EEF2, FGF14, IFRD1, ITPR1, KCNC3, KCND3, NOP56, PDYN, PPP2R2B, PRKCG, SPTBN2, TBP, TGM6, TTBK2
Column: v1.xml-Table-Gene

Paper: PMC4469030
